Paper: PMC13429904
Gene lists read by software from the paper's tables and supplementary files (Rummagene). Names were converted to human gene symbols, whatever the organism studied; row order is not kept.

Column: mmc3.xlsx-UNT_tom_vs_CISP_tom-gene_name
Genes (695): ABCA12, ABL2, ABTB3, ACACA, ACP7, ACTBL2, ACTL10, ACYP2, ADAM12, ADAM22, ADCK1, ADGRF1, ADGRV1, ADK, ADM2, AEN, AFF3, AGAP1, AHCYL2, AK5, AKAP6, ALG14, AMMECR1L, AMPH, ANGPT1, ANK3, ANKRD1, ANKRD44, ANKRD53, ANO10, ANOS1, ANTXR1, APBA1, AQP3, AR, ARB2A, AREG, ARHGAP26, ARHGEF19, ARHGEF2, ARHGEF3, ARHGEF4, ARID1B, ARL14, ARL15, ARL4A, ARSB, ASTN2, ATF3, ATG10, ATG7, ATXN1, ATXN7L1, ATXN7L2, AUNIP, AVPI1, B4GALNT1, BABAM2, BANK1, BBC3, BBS9, BCAS3, BCKDHB, BEGAIN, BEX2, BMPR1B, BNC2, BRPF1, BRPF3, BTBD9, BTG2, C1QL4, CAB39L, CACHD1, CADPS2, CAMK1D, CAMK2N1, CAMKMT, CASK, CBARP, CBX4, CCBE1, CCDC150, CCDC174, CCDC9, CCDC91, CD274, CD55, CDC42EP1, CDCA5, CDH13, CDH18, CDH23, CDH24, CDK14, CDKAL1, CDKN1A, CEBPB, CEBPG, CELSR1, CEP112, CEP72, CHAC1, CHCHD6, CHRM3, CHST11, CHTF18, CILP2, CKB, CLDN1, CLEC16A, CLTRN, CMPK2, CMSS1, CNTNAP3, COG5, COL13A1, COL18A1, COL4A2, COL4A6, COL8A1, COMMD1, COMMD10, COQ10A, CPED1, CPM, CPQ, CPT1C, CRADD, CREB5, CRLF2, CRPPA, CSGALNACT1, CSPG5, CSRNP2, CSRP2, CTH, CTIF, CUX1, CXCL8, DAPK2, DDIAS, DDIT3, DDIT4, DDX11, DDX60L, DENND1A, DHRSX, DHX58, DIAPH2, DIP2C, DLL4, DNAH1, DNAH5, DNAJA4, DNER, DNM3, DOCK1, DOCK4, DOCK9, DPF1, DPH6, DPYD, DUSP1, DUSP14, DUSP4, DUSP5, DUSP6, DUSP8, DYM, DYSF, EDIL3, EDN1, EEFSEC, EFHC2, EGR1, EGR2, EGR4, ELP4, EME1, ENOX2, EOMES, EPB41, EPHB2, EPPK1, ERC1, ERFE, ERRFI1, ESAM, ETV6, EVI5, EXO1, EXOC4, EXOC6B, FAF1, FAM117B, FAM174B, FAM20C, FAM43A, FAM53C, FANK1, FARS2, FAT3, FBN2, FBXL17, FBXL20, FBXO27, FBXO36, FCHSD2, FER, FGF12, FGGY, FHOD3, FLNC, FMNL2, FOCAD, FOS, FOSB, FOSL1, FOXN3, FPR3, FRAS1, FRMD3, FRMD4A, FSCN1, FST, FSTL3, FTO, GADD45A, GALNT10, GALNT18, GALNT2, GBX2, GLI3, GLIS3, GLRA3, GLUL, GMDS, GNAO1, GNB1L, GPHN, GPR39, GPSM1, GRB10, GRHL3, GRIP1, GRK5, GRPEL2, GTPBP2, H1-2, H1-3, H1-4, H2AC13, H2AC6, H2AC8, H2BC12, H2BC17, H2BC21, H2BC5, H2BC9, H3C10, H4C8, H4C9, HAP1, HAUS5, HBEGF, HDAC4, HECW2, HELZ2, HERC5, HHAT, HMOX1, HROB, HS6ST2, HSH2D, HSPA14, HSPB8, HTR1D, IER2, IFI44, IFI44L, IFIT1, IFIT2, IFIT3, IFITM10, IFRD1, IFT140, IL18, IL1A, IL1RAPL2, IL1RN, IL6, IL7R, IMMP2L, INPP5A, INSIG1, INSR, INSYN2B, IQCH, IRF7, ISG15, ISG20, ITFG1, ITGA3, ITGB6, ITPR1, ITPR2, ITPRIP, JARID2, JAZF1, JUN, KALRN, KATNIP, KBTBD8, KCNK2, KCNMA1, KCNQ5, KCNS1, KDM4B, KDM4C, KIAA1549L, KIF16B, KIF20A, KIF26B, KIRREL3, KLF12, KLF2, KLF4, KLHL29, KRT13, KRT15, KRT19, KRT34, KRTAP3-1, LARGE1, LDLRAD3, LEPR, LHPP, LHX9, LIPC, LMTK1, LOC102724594, LOXL2, LOXL3, LPCAT1, LPP, LRATD1, LRBA, LRP1B, LRRC7, LRRC75B, LRWD1, LTBP1, LTBP2, LUZP2, LY6G6C, LYPD3, LYRM4, LZTS3, MACROD1, MAD1L1, MAFF, MAFG, MAGI1, MAML2, MAML3, MAP1LC3B, MAP2K6, MAP7D2, MAPK10, MAPK8IP2, MBD5, MCAM, MCTP2, ME3, MEPCE, MFSD2A, MGAT5, MGMT, MINAR1, MITF, MKX, MLLT3, MMP16, MPP7, MSI2, MSRA, MT2A, MTHFD2, MX1, MX2, MXD1, MXRA5, MYLK, MYO1D, MYO3B, MYO5B, NAALADL2, NACAD, NAV1, NAV3, NBAS, NBEA, NEBL, NEDD1, NEGR1, NEK11, NFIA, NFIL3, NFKB2, NGF, NHS, NIPAL2, NME7, NOTUM, NPAS2, NR4A1, NR6A1, NRARP, NRCAM, NRIP3, NRXN3, NTN1, NTRK2, NUBPL, NWD1, NXF1, OAS1, OAS2, OAS3, OASL, OLFML3, OR2B6, OSBP2, OSGIN1, PADI1, PADI2, PADI3, PARD3, PARD3B, PARVB, PBX1, PC, PCCA, PCDHGA4, PCK2, PCNX2, PDE1A, PDE4D, PDGFD, PDRG1, PDSS2, PDZD2, PEAR1, PEMT, PEPD, PHEX, PHLDB3, PIF1, PIP5K1A, PITPNC1, PITPNM2, PKIG, PKMYT1, PLA2G4A, PLCB4, PLCE1, PLCH1, PLEKHO2, PLGRKT, PLK3, PLXDC2, PMAIP1, PNP, POLQ, POLR2A, POLR3C, POU2F2, PPARGC1B, PPM1H, PPM1L, PPP1R15A, PRKAR1B, PRKCA, PRKD1, PSAPL1, PSD3, PSMC3IP, PSRC1, PTGS2, PTPRG, PTPRM, PVR, QTGAL, QTMAN, RAB32, RABGAP1L, RAD51B, RAET1L, RALGAPA2, RALGPS1, RBM19, RBM24, RBMS3, RCAN2, REC8, RECQL4, REEP2, RELT, REPS2, RGL1, RGS2, RGS5, RHEBL1, RIGI, RIN3, RIPK4, RIPOR3, RNF150, RNF223, RNF41, ROBO1, RP1L1, RP9, RPH3AL, RPS6KA2, RPTOR, RSAD2, RSRC1, RSU1, RTN4RL1, RXRA, SAMD12, SAT1, SBF2, SCAPER, SCART1, SCFD2, SCNM1, SDE2, SDK1, SEMA5A, SERGEF, SERPINB9, SERTAD1, SESN2, SETBP1, SGK1, SH2B2, SH3KBP1, SHANK2, SHROOM2, SIL1, SLC1A3, SLC1A4, SLC22A23, SLC25A21, SLC25A25, SLC29A4, SLC35F3, SLC39A11, SLC3A2, SLC4A4, SLC8A1, SLCO3A1, SLFN5, SMYD3, SNAI1, SND1, SNED1, SNX29, SORBS2, SORCS2, SORL1, SP6, SPIDR, SPOCK1, SPRY4, SPTLC3, SRGAP3, SRRM3, SSPN, SSUH2, ST6GAL1, ST8SIA6, STAG1, STAT1, STC1, STC2, STING1, STRIP2, STS, STX11, STX8, SUGCT, SULF2, SUPT3H, SYT1, TANGO6, TBC1D22A, TBC1D5, TBX2, TCAF2, TCF4, TEDC1, TENM1, TENM2, TENT5B, TENT5C, TFEB, TGM2, THADA, THAP10, THEMIS2, THSD1, THSD4, THSD7A, THSD7B, TIAM1, TIMP3, TIPE1, TMEM117, TMEM255A, TMEM255B, TMTC2, TNC, TNFRSF10B, TNFSF18, TNIK, TNS3, TRAPPC9, TRERF1, TRHDE, TRIB1, TRIB2, TRIB3, TRIM68, TSNARE1, TSPAN9, TSPYL2, TTC28, TTC7B, TTC9, TTLL11, TUBA4A, TUFT1, TUSC3, TXNIP, TXNL4B, UBE2E2, UBXN10, ULBP1, UNC13B, USP18, UST, UTRN, VAV2, VAV3, VGF, VPS13B, VTCN1, VTI1A, VWA8, WDPCP, WDR7, WDR70, XAF1, XKR6, XPR1, XRCC4, XXYLT1, XYLT1, ZBED3, ZBTB21, ZC3H8, ZDHHC14, ZFP69B, ZMIZ1, ZNF215, ZNF28, ZNF407, ZNF45, ZNF468, ZNF473, ZNF488, ZNF530, ZNF684, ZNF695, ZNF724, ZNF770, ZNF773, ZNF805, ZNF844, ZNF85, ZRANB3

Column: mmc3.xlsx-UNT_sgAMBRA1_vs_CISP_sgAMBRA1-gene_name
Genes (1700): A2M, ABCA12, ABCC3, ABCC4, ABHD5, ABL2, ABTB3, ACACA, ACAD10, ACADSB, ACKR3, ACOXL, ACP7, ACTBL2, ACTL10, ACTR3C, ACYP2, ADAM12, ADAM22, ADAMTS17, ADAMTSL5, ADCK1, ADGRF1, ADGRF3, ADGRL2, ADGRV1, ADK, ADM2, AEN, AFAP1L2, AFF3, AGAP1, AGRN, AHCYL2, AHNAK, AHR, AIRIM, AK5, AK9, AKAP13, AKAP6, AKIRIN1, ALG14, ALOXE3, ALPK1, ALPK3, AMMECR1L, AMPH, ANGPT1, ANK3, ANKRD1, ANKRD18B, ANKRD2, ANKRD44, ANO10, ANOS1, ANTXR1, ANTXR2, ANXA2, AP1S2, AP4S1, APBA1, APEX2, APP, AR, ARB2A, ARC, AREG, ARG2, ARHGAP19, ARHGAP24, ARHGAP26, ARHGEF19, ARHGEF2, ARHGEF3, ARHGEF4, ARHGEF9, ARID1B, ARID5A, ARK2N, ARL13B, ARL14, ARL15, ARL17B, ARL4A, ARL5B, ARRDC2, ARRDC4, ARSB, ASAH2B, ASPH, ASPHD2, ASTN2, ATAD2, ATAD5, ATF3, ATG10, ATG101, ATG7, ATP11A, ATP2B4, ATP7B, ATP8A1, ATP9A, ATRIP, ATRN, ATXN1, ATXN2L, ATXN7L1, ATXN7L2, AUNIP, AURKA, AVPI1, B4GALNT1, BABAM2, BACE2, BAG5, BAHCC1, BAMBI, BANK1, BARD1, BATF2, BAZ1A, BBC3, BBS9, BCAN, BCAP29, BCAS2, BCAS3, BCAS4, BCAT1, BCKDHB, BCL10, BCL3, BDNF, BEX2, BLM, BLOC1S3, BLZF1, BMPR1B, BNC2, BORCS7, BRCA1, BRCA2, BRPF1, BRPF3, BTBD9, BTD, BTG2, BTG3, BTN3A2, BTRC, BYSL, C18orf54, C1QL4, C1QTNF3, C1QTNF6, C1orf115, C1orf116, C1orf52, C21orf91, C2CD4C, C3orf52, CA9, CAB39L, CACHD1, CACNB1, CADPS2, CAMK1D, CAMK2N1, CAMK4, CAMKMT, CARMIL1, CASK, CASKIN2, CASP8AP2, CBARP, CBLL1, CBX2, CBX4, CCBE1, CCDC112, CCDC117, CCDC146, CCDC171, CCDC174, CCDC59, CCDC71L, CCDC80, CCDC9, CCDC91, CCHCR1, CCNA2, CCNB1, CCND3, CCNE1, CCNE2, CCNF, CCNG2, CCNL1, CCNT1, CCNY, CCSER1, CD109, CD274, CD55, CD83, CD99L2, CDC20, CDC25A, CDC42EP1, CDC5L, CDC6, CDCA4, CDCA5, CDH13, CDH23, CDH24, CDK14, CDK19, CDK5R1, CDKAL1, CDKN1A, CDKN2AIP, CDKN2B, CDON, CDR2, CDR2L, CDT1, CDYL2, CEACAM1, CEBPB, CEBPD, CEBPG, CEBPZ, CEL, CELSR1, CENPL, CENPO, CENPQ, CEP112, CEP152, CEP295, CEP85, CERKL, CFAP57, CGAS, CH25H, CHAC1, CHAC2, CHAMP1, CHCHD6, CHD1, CHIC2, CHML, CHRM3, CHST11, CHST2, CILP2, CITED2, CITED4, CKB, CLCF1, CLCN5, CLDN1, CLDN23, CLEC16A, CLEC2B, CLSPN, CLTRN, CMIP, CMPK2, CMSS1, CMTM4, CNNM2, CNTNAP3, COA7, COBL, COG5, COL13A1, COL18A1, COL4A1, COL4A2, COL4A3, COL4A4, COL4A5, COL4A6, COL5A1, COMMD1, COMMD10, COPG2, COQ10A, COX7B2, CPE, CPEB4, CPED1, CPM, CPPED1, CPQ, CPT1C, CPVL, CRADD, CREB3L2, CREB5, CRLF2, CROT, CRPPA, CRY1, CRYBA2, CSF1, CSGALNACT1, CSGALNACT2, CSRNP1, CSRNP2, CSRP2, CSTPP1, CTDSPL, CTH, CTIF, CTPS1, CTSD, CTU1, CUX1, CWC25, CXCL10, CXCL11, CXCL2, CXCL8, CYB5R1, CYLD, CYP1A1, CYP26B1, CYP27B1, DAPK1, DAPK2, DAPP1, DBN1, DBP, DBR1, DCDC2, DCHS2, DCUN1D3, DDIAS, DDIT3, DDIT4, DDR1, DDX10, DDX11, DDX20, DDX21, DDX60, DDX60L, DEDD2, DENND1A, DHRSX, DHX58, DIO2, DIP2C, DIS3L2, DKK1, DLL4, DLX1, DNAH1, DNAH5, DNAJA4, DNAJB2, DNAJB9, DNAJC22, DNAJC6, DNHD1, DNM3, DOCK1, DOCK10, DOCK4, DOCK9, DPF1, DPF2, DPH6, DPP4, DPYD, DPYSL2, DSC2, DTD1, DTL, DTWD2, DTX3L, DUS3L, DUSP1, DUSP14, DUSP16, DUSP4, DUSP5, DUSP6, DUSP8, DYM, DYNC2H1, DYRK3, DYSF, DZIP3, E2F2, E2F7, E2F8, EAF1, EDIL3, EEFSEC, EEIG2, EFCAB6, EFHC2, EFNA1, EGLN3, EGR1, EGR2, EGR4, EHD3, EID2, EIF3C, EIF3CL, EIF3J, EIF5, EIF5A2, ELAPOR1, ELL2, ELOVL4, ELOVL6, ELP4, ENKD1, ENOX2, EOMES, EPB41, EPHB2, EPOP, EPPK1, EPSTI1, ERBB4, ERC1, EREG, ERF, ERFE, ERGIC1, ERMP1, ERRFI1, ERVMER34-1, ESAM, ESCO2, ETV6, EVI5, EXO1, EXO5, EXOC4, EXOC6B, EXOC8, EXOSC2, EXT1, EYA1, EZH2, FAAP24, FAF1, FAM111A, FAM111B, FAM117B, FAM120C, FAM13A, FAM161A, FAM161B, FAM168A, FAM171A2, FAM174B, FAM20C, FAM53C, FAM76B, FANCB, FANK1, FARS2, FAT2, FAT3, FAT4, FBN2, FBXL17, FBXL20, FBXO27, FBXO28, FBXO5, FCHSD2, FER, FGF12, FGF13, FGF2, FGFBP1, FGFRL1, FGGY, FHL3, FHOD3, FIGNL1, FILIP1L, FIP1L1, FKBPL, FLCN, FLNC, FMN1, FMNL2, FNDC5, FOCAD, FOS, FOSB, FOSL1, FOSL2, FOXD1, FOXE1, FOXN3, FOXN4, FOXO3B, FPR3, FRAS1, FRMD3, FRMD4A, FRMD4B, FRMD6, FRY, FSCN1, FSD1, FST, FSTL3, FTO, FUT8, FXR2, FZD9, G0S2, GABARAPL1, GABRP, GADD45A, GADD45B, GALNT10, GALNT18, GALNT2, GALNT7, GANC, GATA2, GATA6, GBE1, GBP1, GBX2, GCC1, GCH1, GDAP1, GDF15, GFI1, GINS3, GJC1, GJC2, GLG1, GLIS3, GLUL, GMDS, GNAO1, GNB1L, GNL2, GPANK1, GPATCH2, GPATCH4, GPC1, GPER1, GPHN, GPR153, GPR176, GPR3, GPR39, GPR87, GPRIN1, GPSM1, GRAMD4, GRB10, GRHL3, GRIP1, GRK5, GRPEL2, GTF2A1, GTPBP2, GTPBP4, GVQW3, GZF1, H1-2, H1-3, H2AC13, H2AC6, H2AC8, H2BC11, H2BC12, H2BC17, H2BC21, H2BC5, H2BC9, H3C10, H3C6, H3C8, H4C5, H4C8, H4C9, HAP1, HAS3, HASPIN, HAUS5, HAUS8, HBEGF, HCFC2, HDAC4, HDAC9, HDIP1, HECA, HECW2, HELLS, HELZ2, HERC5, HERC6, HES4, HES6, HEYL, HHAT, HIPK2, HIVEP3, HMCN1, HMGA2, HOXA3, HOXC12, HPR, HRH1, HRK, HROB, HS6ST2, HSH2D, HSP90B1, HSPA14, HSPA8, HSPB8, HSPG2, HTR1D, ICAM1, ID1, ID3, ID4, IER2, IER3, IER5, IFI16, IFI27, IFI44, IFI44L, IFI6, IFIH1, IFIT1, IFIT2, IFIT3, IFIT5, IFITM1, IFITM10, IFNL1, IFRD1, IFT140, IGHMBP2, IKZF2, IL17RD, IL18, IL1A, IL1B, IL1RAP, IL1RN, IL22RA1, IL2RB, IL33R, IL6, IL7R, IMMP2L, INAFM2, ING1, INHBB, INPP5A, INSIG1, INSYN2B, INTS6, INVS, IPCEF1, IQCC, IQCH, IRF2BP1, IRF7, IRF9, ISG15, ISG20, ISG20L2, ITFG1, ITGA2B, ITGA3, ITGB4, ITGB5, ITGB6, ITPKA, ITPR1, ITPR2, ITPRIP, ITPRIPL1, JAKMIP3, JARID2, JAZF1, JRK, JUN, JUNB, JUND, KALRN, KANTR, KATNIP, KBTBD8, KCNAB2, KCNK2, KCNMA1, KCNQ5, KCNS1, KCP, KCTD15, KDM4B, KDM4C, KDM6B, KIAA0319, KIAA0825, KIAA1328, KIAA1549L, KIF13A, KIF16B, KIF20A, KIF24, KIF26B, KIRREL3, KLC2, KLF10, KLF11, KLF12, KLF2, KLF4, KLF6, KLF7, KLHL15, KLHL18, KLHL23, KLHL29, KMT5C, KNSTRN, KRT13, KRT15, KRT19, KRT34, KRT8, KRTAP2-3, KRTAP3-1, KSR1, KTI12, LAMA1, LAMA5, LAMB4, LAMP3, LAP3, LARGE1, LARP6, LCMT2, LDHA, LDLRAD3, LENG1, LEPR, LETM2, LGALS1, LGR6, LHPP, LHX9, LIN54, LIN7B, LIN7C, LIPC, LMBRD1, LMF1, LMNB1, LMTK1, LNP1, LOC102724594, LONRF1, LOXL2, LOXL3, LPAR2, LPCAT1, LPP, LRATD1, LRBA, LRIF1, LRP1, LRP1B, LRP5, LRR1, LRRC20, LRRC4, LRRC7, LRRTM3, LRWD1, LSG1, LSS, LTBP1, LTBP2, LUC7L, LUZP2, LYL1, LYPD5, LYRM4, LZTS3, MACROD1, MAD1L1, MAD2L1BP, MAFA, MAFF, MAFG, MAFK, MAGI1, MAK16, MAMDC2, MAML2, MAML3, MAN1C1, MAP1LC3B, MAP2K5, MAP2K6, MAP3K5, MAP7D2, MAPK10, MAPK8IP1, MAPK8IP2, MAPKAP1, MARCHF1, MARS2, MARVELD3, MASTL, MB21D2, MBD1, MBD4, MBD5, MBOAT2, MCAM, MCC, MCF2L, MCM10, MCM8, MCTP2, MDFI, MDK, ME3, MECOM, MED18, MEGF6, MEGF8, MEPCE, MESP1, METTL1, MEX3B, MFAP2, MFSD2A, MGAT5, MGMT, MIEF2, MINAR1, MIS12, MITF, MKX, MLLT3, MMP10, MMP16, MMP2, MNS1, MOB3C, MOSPD1, MPP7, MRM3, MRPS24, MSI2, MSRA, MSRB3, MSX1, MSX2, MT1E, MT1X, MT2A, MTHFD2, MVP, MX1, MX2, MXD1, MXRA5, MYBL1, MYC, MYLK, MYNN, MYO1D, MYO3B, MYO5A, MYO5B, MYOF, N4BP3, NAALADL2, NALCN, NAMPT, NAT1, NATD1, NAV1, NBAS, NBDY, NBEA, NCDN, NCOA7, NCOR2, NDRG1, NEBL, NEDD1, NEGR1, NEIL3, NEK11, NEK6, NEO1, NEXN, NFE2L2, NFIA, NFIL3, NFKB2, NFKBIB, NFKBIE, NFKBIL1, NFKBIZ, NFXL1, NGF, NGFR, NHS, NINJ2, NIPAL4, NIPSNAP3B, NKX1-2, NKX2-5, NKX3-1, NKX6-1, NMD3, NME7, NOAZFP, NOC3L, NOCT, NOTCH1, NOTUM, NPAS3, NPC1L1, NPR3, NR4A1, NR4A3, NR6A1, NRARP, NRCAM, NRIP3, NRP2, NRXN3, NSRP1, NSUN5, NT5DC3, NTF3, NTMT1, NTN1, NTRK2, NUBPL, NUP153, NUP58, NUP62CL, NWD1, NXF1, NXPH4, OAS1, OAS2, OAS3, OASL, OBSCN, OCLN, ODC1, ODR4, OGFRL1, OLR1, ORAI1, ORC6, OSBP2, OSGIN1, OSGIN2, OSR2, OVOL1, OVOL2, P2RX7, PADI1, PADI2, PADI3, PAFAH2, PAK6, PAM, PAMR1, PAQR3, PARD3, PARD3B, PARN, PARP14, PARP9, PARVB, PAX9, PBX1, PC, PCBP4, PCCA, PCDHGA4, PCED1B, PCNX2, PDE12, PDE1A, PDE4D, PDGFD, PDLIM7, PDP1, PDRG1, PDSS2, PDZD2, PDZK1, PEAR1, PEMT, PEPD, PFKFB3, PGBD1, PGK1, PHETA2, PHKB, PHLDB3, PI15, PIDD1, PIF1, PIGA, PIK3C2B, PIK3CB, PIP5K1A, PISD, PITPNC1, PITPNM2, PITPNM3, PIWIL2, PIWIL4, PKMYT1, PLA2G2C, PLA2G4A, PLAC8, PLAUR, PLCB4, PLCE1, PLCH1, PLCXD2, PLD6, PLEK2, PLEKHA5, PLEKHF2, PLEKHM3, PLEKHO1, PLEKHO2, PLGRKT, PLIN3, PLK1, PLK3, PLPPR2, PLSCR1, PLXDC2, PLXNA2, PMAIP1, PNP, PNPLA2, PNPT1, POLE3, POLQ, POLR2A, POLR2M, POLR3C, POLR3D, POLR3F, POU2AF3, POU2F2, PPARGC1B, PPCDC, PPFIA4, PPFIBP2, PPIL4, PPM1D, PPM1H, PPM1L, PPP1R15A, PPP1R15B, PPP1R9B, PPP2R5B, PPP2R5C, PPP3CA, PPRC1, PRDM1, PRDM11, PRELID3A, PREX1, PRKAR1B, PRKCA, PRODH, PROM2, PRORP, PRR3, PRRG4, PSD3, PSMC3IP, PSRC1, PTGS2, PTP4A3, PTPRB, PTPRG, PTPRJ, PTPRM, PTRH2, PVR, PXDN, QTGAL, QTMAN, QTRT2, R3HDM2, RAB32, RAB33B, RABGAP1L, RAD51AP1, RAD51B, RAD54L, RAET1L, RALGAPA2, RALGPS1, RALGPS2, RARRES2, RASA3, RASD1, RASGRF2, RASSF1, RBBP5, RBBP8, RBL2, RBM10, RBM15, RBM19, RBM22, RBM24, RBM48, RBM7, RBMS3, RBP3, RCAN1, RCSD1, RDH13, RECQL4, REL, RELB, RELT, REPS2, RFC3, RFC5, RFK, RFLNB, RFWD3, RFX1, RFX3, RFX7, RGL1, RGPD6, RGS19, RGS2, RGS7, RHBDD1, RHEBL1, RHOB, RIBC2, RIGI, RIN2, RIN3, RIPK2, RIPK4, RIPOR3, RNASE7, RND1, RND3, RNF138, RNF144B, RNF150, RNF19A, RNF19B, RNF223, RNF227, RNF25, RNF39, RNF41, RNFT2, RNLS, ROBO1, ROR1, RP1L1, RP9, RPH3AL, RPL22L1, RPP14, RPS6KA2, RPTOR, RRM2, RRN3, RSAD2, RSRC1, RSRC2, RSU1, RTN4RL1, RUNDC3B, RUNX1, RUSC1, RUSC2, RXRA, S100A2, S1PR3, SACK1G, SAMD12, SAMD14, SAMD9, SAMD9L, SAMHD1, SAT1, SBDS, SBF2, SCAF4, SCAPER, SCARB1, SCART1, SCD, SCFD2, SCML1, SCN9A, SCNM1, SDE2, SDK1, SEC14L6, SEMA3B, SEMA3E, SEMA4B, SEMA5A, SEMA6D, SERGEF, SERPINB9, SERPINE1, SERTAD1, SERTAD2, SERTAD3, SESN2, SETBP1, SETMAR, SGK1, SH2B2, SH3KBP1, SH3PXD2A, SH3RF2, SHANK2, SHFL, SHISA9, SHOC1, SHOX2, SHROOM2, SIL1, SINHCAF, SIRT1, SIX2, SKA1, SKIL, SLC10A3, SLC12A4, SLC15A3, SLC16A1, SLC16A6, SLC19A2, SLC1A1, SLC1A3, SLC1A4, SLC20A1, SLC22A23, SLC23A2, SLC25A19, SLC25A21, SLC25A25, SLC25A28, SLC25A29, SLC25A33, SLC25A45, SLC29A1, SLC29A3, SLC2A12, SLC30A1, SLC30A2, SLC35D2, SLC35F3, SLC35F6, SLC39A10, SLC39A11, SLC3A2, SLC41A1, SLC43A3, SLC44A5, SLC47A2, SLC4A11, SLC6A6, SLC7A2, SLC7A5, SLC8A1, SLC9A1, SLCO3A1, SLFN13, SLFN5, SLU7, SLX4IP, SMAD6, SMAD7, SMC6, SMG9, SMIM13, SMOX, SMYD3, SNAI1, SNAI2, SNAPC1, SND1, SNED1, SNIP1, SNRK, SNX16, SNX29, SOCS2, SOCS3, SOCS4, SORBS1, SORBS2, SORCS2, SORL1, SOSTDC1, SOWAHB, SOWAHC, SOX9, SP110, SP6, SPACA6, SPAG8, SPATA2L, SPHK1, SPIDR, SPOCK1, SPRTN, SPRY4, SPTA1, SPTLC3, SPTY2D1, SRFBP1, SRGAP3, SRSF10, SRSF6, SRSF7, SSBP2, SSBP3, SSPN, ST3GAL3, ST6GAL1, ST6GALNAC5, STAG1, STARD9, STAT1, STC1, STC2, STING1, STK17A, STK38L, STOM, STRIP2, STS, STX11, STX8, STXBP4, SUCLG2, SUFU, SUGCT, SULF2, SULT1E1, SUMF1, SUN2, SUN3, SUPT3H, SUPV3L1, SURF6, SV2A, SVIL, SYBU, SYNJ1, SYS1, SYT1, TACSTD2, TAF13, TAF1A, TAGAP, TANGO6, TAOK2, TBC1D10B, TBC1D22A, TBC1D5, TBCD, TBL1X, TBX2, TCAF2, TCF4, TDG, TEAD4, TEDC1, TEDC2, TENM1, TENM2, TENM3, TENT5B, TENT5C, TESK1, TEX30, TFEB, TFPI2, TGFBR3, TGM2, THADA, THAP10, THAP5, THEMIS2, THRB, THSD1, THSD4, THSD7A, THSD7B, TIAM1, TIAM2, TICAM1, TIFA, TIMP3, TIPE1, TJAP1, TKT, TMEM117, TMEM131, TMEM140, TMEM156, TMEM164, TMEM170A, TMEM171, TMEM255B, TMEM268, TMEM52B, TMEM71, TMEM86A, TMEM98, TMSB4X, TMT1A, TMTC2, TNC, TNFAIP1, TNFAIP3, TNFRSF10A, TNFRSF10B, TNFRSF12A, TNFSF10, TNFSF18, TNIK, TNS3, TOB2, TOE1, TONSL, TOP3A, TOPORS, TP53BP2, TPCN1, TPRN, TRA2A, TRAIP, TRAPPC6B, TRAPPC9, TRDMT1, TRERF1, TRIB1, TRIB2, TRIB3, TRIM21, TRIM26, TRIM36, TRIM39, TRIM68, TRIM69, TRMT5, TRMT6, TRPS1, TSC22D1, TSC22D2, TSC22D3, TSHZ1, TSNARE1, TSPAN2, TSPAN9, TSPYL2, TTC27, TTC28, TTC7B, TTC9, TUBA4A, TUFT1, TUSC3, TWNK, TXLNG, TXNIP, TXNL4B, UAP1, UBE2E2, UBE2T, UBXN10, UGDH, UGT1A1, UGT1A6, ULBP1, ULBP2, UNC13B, UNC5B, UPF3B, UPP1, URB2, USP1, USP11, USP18, USP27X, USP36, USP37, USP53, UST, UTP23, UTRN, VAV2, VAV3, VGLL3, VPS13B, VPS13D, VPS37A, VTI1A, VWA8, WDPCP, WDR47, WDR62, WDR7, WDR70, WDR75, WHAMM, WNT10B, WNT3, WNT5A, WTIP, WWOX, XAF1, XBP1, XPR1, XRCC3, XRCC4, XXYLT1, XYLT1, YRDC, YTHDF1, YY1AP1, ZBED3, ZBP1, ZBTB21, ZBTB35, ZBTB48, ZC3H12C, ZC3H8, ZCCHC8, ZDHHC14, ZFP1, ZFP3, ZFP30, ZFP36, ZFP36L1, ZFP69B, ZFYVE28, ZFYVE9, ZKSCAN2, ZKSCAN5, ZMIZ1, ZMYM5, ZNF101, ZNF124, ZNF134, ZNF136, ZNF142, ZNF16, ZNF181, ZNF189, ZNF2, ZNF200, ZNF217, ZNF221, ZNF222, ZNF227, ZNF232, ZNF24, ZNF273, ZNF274, ZNF28, ZNF280C, ZNF282, ZNF296, ZNF300, ZNF304, ZNF316, ZNF317, ZNF319, ZNF324, ZNF365, ZNF367, ZNF384, ZNF391, ZNF394, ZNF407, ZNF408, ZNF419, ZNF426, ZNF430, ZNF438, ZNF441, ZNF442, ZNF443, ZNF445, ZNF45, ZNF451, ZNF460, ZNF468, ZNF473, ZNF48, ZNF480, ZNF484, ZNF488, ZNF502, ZNF503, ZNF513, ZNF525, ZNF529, ZNF530, ZNF543, ZNF551, ZNF557, ZNF561, ZNF562, ZNF57, ZNF570, ZNF574, ZNF579, ZNF597, ZNF600, ZNF608, ZNF615, ZNF618, ZNF622, ZNF641, ZNF646, ZNF649, ZNF669, ZNF670, ZNF672, ZNF674, ZNF684, ZNF689, ZNF695, ZNF699, ZNF704, ZNF724, ZNF746, ZNF749, ZNF770, ZNF773, ZNF777, ZNF784, ZNF79, ZNF799, ZNF800, ZNF844, ZNF845, ZNF85, ZNF850, ZNF878, ZNF879, ZNF888, ZNFX1, ZNHIT2, ZNHIT6, ZPR1, ZRANB1, ZSCAN22, ZWINT, ZYX
